Paper: PMC12311987
Gene lists read by software from the paper's tables and supplementary files (Rummagene). Names were converted to human gene symbols, whatever the organism studied; row order is not kept.

Column: HBM-46-e70297.nxml-TABLE_9-Gene
Genes (6): SLC47A2, PDCD1LG2, FLRT2, NRG3, ALDH3A2, PLD5
